Paper: PMC12341083 (part 1 of 2)
Gene lists read by software from the paper's tables and supplementary files (Rummagene). Names were converted to human gene symbols, whatever the organism studied; row order is not kept.

Column: 12014_2025_9548_MOESM1_ESM.xlsx-Supply_Table_5-Unnamed_1
Genes (1295): A1BG, A2M, AARS1, ABCA2, ABHD14A, ABHD14B, ABRACL, ACACA, ACAN, ACAT2, ACLY, ACO2, ACP1, ACTA1, ACTB, ACTBL2, ACTG1, ACTN1, ACTN3, ACTR2, ACTR3, ACVR1B, ADA2, ADAM11, ADAM22, ADAM28, ADAMTS1, ADAMTS2, ADAMTS3, ADAMTS4, ADAMTS8, ADAMTSL4, ADCYAP1R1, ADGRB2, ADGRE5, ADGRG6, ADGRL3, ADIPOQ, ADISSP, ADSS2, AFM, AGA, AHCY, AHNAK, AJAP1, AK2, AKAP9, AKR1A1, AKR1B1, ALAD, ALCAM, ALDH16A1, ALDH9A1, ALDOA, ALDOC, AMBP, AMPD3, AMPH, ANG, ANGPTL4, ANKRD62, ANP32A, ANP32B, ANPEP, ANTXR1, ANXA1, ANXA2, ANXA3, AOC3, AP1B1, AP2A1, AP2B1, APCS, APEH, APEX1, APLP1, APLP2, APOA1, APOA2, APOA4, APOB, APOBR, APOC1, APOC2, APOC3, APOE, APOF, APOL1, APOM, APOO, APP, APRT, ARF4, ARF5, ARG1, ARHGAP1, ARHGDIA, ARHGDIB, ARMH4, ARPC1B, ARPC2, ARPC3, ARPC4, ARPC5, ARRB1, ART3, ASAH1, ASGR2, ASPH, ATF6, ATG3, ATIC, ATP1A1, ATP1B1, ATP1B2, ATP5F1A, ATP5F1B, ATP6AP1, ATP6AP2, ATP6V1A, ATP6V1B2, ATP6V1C2, AVP, AZU1, B3GNT2, B4GALNT4, B4GAT1, BACE1, BAMBI, BAX, BCAN, BDNF, BIN2, BLVRA, BMPR2, BNC2, BPGM, BPI, BPNT2, BRINP1, BRWD3, BSG, BST1, C11orf87, C16orf89, C18orf63, C1QA, C1QBP, C1QC, C1QL1, C1QL3, C1QTNF1, C1QTNF3, C1QTNF4, C1R, C2, C4BPA, C4BPB, C5, C5orf15, C6, C7, CA1, CA10, CA2, CA4, CAB39, CACHD1, CACNA2D1, CACNA2D2, CACYBP, CADM1, CADM2, CADM3, CADM4, CALB1, CALB2, CALML5, CALU, CAMK2B, CAMK2D, CAMP, CANT1, CAP1, CAPG, CAPN1, CAPN2, CAPZA1, CAPZA2, CAPZB, CASP14, CAST, CAT, CBLN2, CBLN3, CBLN4, CBR3, CBX3, CCDC157, CCER2, CCIN, CCL14, CCN2, CCN3, CCT2, CCT3, CCT4, CCT5, CCT6A, CCT8, CD109, CD14, CD163, CD177, CD200, CD209, CD27, CD276, CD300A, CD320, CD46, CD48, CD55, CD58, CD59, CD5L, CD63, CD81, CD84, CD9, CD99, CD99L2, CDA, CDC37, CDC42, CDC42BPB, CDH10, CDH12, CDH13, CDH15, CDH2, CDH20, CDH3, CDH4, CDH6, CDH8, CDH9, CDV3, CEACAM1, CEL, CELSR2, CETP, CFD, CFL1, CFP, CGREF1, CHGA, CHGB, CHIT1, CHL1, CHRD, CHRDL1, CHST8, CHST9, CILP2, CKB, CLCNKB, CLIC1, CLMP, CLN5, CLSTN1, CLSTN2, CLTA, CLTB, CLTC, CMPK1, CNDP1, CNDP2, CNN2, CNPY2, CNPY3, CNR1, CNTFR, CNTN1, CNTN2, CNTN3, CNTN4, CNTN6, CNTNAP2, CNTNAP5, COCH, COL11A1, COL12A1, COL15A1, COL1A1, COL1A2, COL21A1, COL23A1, COL26A1, COL2A1, COL4A2, COL5A2, COL6A1, COLEC12, COMP, CORO1A, CORO1B, CORO1C, CORO7, COTL1, COX6B1, CPA4, CPB2, CPD, CPE, CPLX2, CPM, CPN2, CPPED1, CPQ, CPVL, CR1, CRIP1, CRKL, CRLF3, CRP, CRTAC1, CRYGD, CRYM, CS, CSF1, CSPG5, CSTB, CTBS, CTSB, CTSC, CTSD, CTSF, CTSG, CTSO, CUTA, CWF19L1, CX3CL1, CXCL16, CYBB, CYCS, CYRIB, CYSTM1, DARS1, DBNL, DCC, DCD, DCN, DDAH1, DDAH2, DDT, DDX17, DDX39B, DEFA1, DEFA3, DEK, DHX9, DIS3L, DKK3, DLK2, DLST, DNAH11, DNAJC3, DNER, DNM2, DNMT1, DNPEP, DNPH1, DPEP2, DPP10, DPP6, DPP7, DPT, DPYD, DPYSL2, DSG1, DTD1, DYNC1H1, DYNLL2, EBI3, ECH1, ECRG4, EDN3, EEF1A1, EEF1B2, EEF1D, EEF1G, EEF2, EFEMP1, EFHD2, EFNA3, EFNB2, EFNB3, EGFR, EHBP1, EHD1, EIF2S1, EIF4A1, EIF5A, EIF6, ELANE, ELOB, EMILIN2, ENDOD1, ENO1, ENO2, ENO3, ENOPH1, ENPP2, ENPP6, EPB41, EPB42, EPDR1, EPHA4, EPHA6, EPHB1, ERAP1, ERBB4, ERH, ERP29, ERP44, ESAM, ETFB, EXT1, EXT2, EXTL2, F11, F12, F5, FAIM2, FAM174A, FAM20B, FAM20C, FAM3C, FASN, FAT1, FAT2, FBLN1, FBLN5, FBLN7, FCGBP, FCGR3A, FCN2, FCN3, FDPS, FERMT3, FES, FETUB, FGA, FGB, FGFR1, FGFR2, FGFR3, FGG, FIP1L1, FKBP1A, FKBP4, FLNA, FLNB, FOLR1, FRMPD1, FRRS1L, FSTL1, FSTL4, FSTL5, FUBP1, FUCA1, FUCA2, FUT2, G6PD, GALNS, GALNT13, GALNT18, GALNT2, GALNT5, GALNT6, GALNT7, GAPDH, GAS2L2, GAS6, GASK1A, GASK1B, GBE1, GBP1, GCA, GCLC, GCNT1, GDA, GDF11, GDI2, GFRA2, GGH, GGT7, GIMAP4, GINM1, GLDN, GLIPR2, GLO1, GLOD4, GLRX, GLRX3, GLUD1, GMFG, GNAI2, GNB2, GNPDA1, GOLIM4, GOLM1, GOLM2, GOT1, GP1BA, GPC1, GPC4, GPI, GPLD1, GPM6A, GPNMB, GPR158, GPR37, GPR37L1, GPX1, GRB2, GRIA4, GRINA, GSTO1, GSTP1, GYG1, H1-10, H1-2, H1-3, H1-4, H1-5, H2BC12L, H3-7, H3C1, H3C15, H4C1, HABP2, HAGH, HAPLN2, HAPLN3, HBA1, HBB, HBG2, HCLS1, HDGF, HDHD2, HEBP1, HEBP2, HEG1, HFE, HGFAC, HINT1, HK3, HLA-DRA, HLA-DRB1, HLA-DRB5, HMBS, HMGB1, HMGB2, HNRNPA0, HNRNPA1, HNRNPA2B1, HNRNPA3, HNRNPC, HNRNPD, HNRNPF, HNRNPH1, HNRNPH2, HNRNPK, HNRNPL, HNRNPM, HNRNPR, HNRNPU, HNRNPUL2, HP, HPR, HRG, HRNR, HS6ST1, HS6ST3, HSP90AA1, HSP90AB1, HSP90B1, HSPA5, HSPA8, HSPA9, HSPB1, HSPD1, HSPH1, HYAL1, ICAM1, ICAM3, ICAM5, IDH1, IDH2, IDS, IFNAR2, IGF2, IGFALS, IGFBP1, IGFBP5, IGFBP7, IGFLR1, IGLL1, IGLON5, IGSF1, IGSF8, IL16, IL18BP, IL1R2, ILF2, ILF3, INAFM2, IQGAP1, ISG15, ITGAM, ITGB2, ITGBL1, ITIH1, ITIH2, ITIH3, ITIH4, ITIH5, ITM2B, JAM2, JAM3, JCHAIN, KAT6B, KCTD12, KHSRP, KIAA0319, KIAA1549L, KIF24, KITLG, KLK6, KLKB1, KNG1, KRT1, KRT10, KRT13, KRT14, KRT17, KRT19, KRT2, KRT5, KRT6B, KRT6C, KRT84, KRT9, L1CAM, LAMA2, LAMA5, LAMB1, LAMC1, LAMP1, LAMP2, LAMP5, LAMTOR2, LAP3, LASP1, LAYN, LCAT, LCK, LCN1, LCN2, LCP1, LDLR, LFNG, LGALS1, LGALS3, LGALS3BP, LGI1, LGMN, LILRB1, LINGO3, LMNA, LMNB1, LMNB2, LOX, LOXL1, LPIN3, LRP1, LRP11, LRP1B, LRP8, LRRC4B, LRRFIP1, LRRN1, LRTM2, LSAMP, LSP1, LSR, LTA4H, LTBP3, LTBP4, LTF, LUZP2, LY6H, LYN, LYNX1, LYPD1, LYPD6B, LYZ, MACROH2A1, MAG, MAN1A2, MAN2A1, MAN2A2, MAN2B1, MAN2B2, MANBA, MANEAL, MANSC1, MAP2K1, MAPDA, MAPK14, MAPRE1, MAPT, MARCKSL1, MARCO, MAT2A, MAT2B, MBL2, MCAM, MCFD2, MDGA1, MDGA2, MDH2, MDK, MEGF10, MEGF8, MEGF9, MELTF, MEPE, MET, METAP2, MFAP2, MFAP4, MFRP, MGAT1, MGAT3, MGAT5, MIF, MINPP1, MLEC, MMP16, MMP8, MMP9, MNDA, MOG, MPI, MPO, MRC1, MSN, MST1, MSTN, MT1HL1, MTHFD1, MTPN, MXRA7, MYH10, MYH9, MYL6, MYO10, MYRF, NAGA, NAGK, NANS, NAPA, NAPRT, NBEAL2, NBL1, NCAM1, NCAM2, NCAN, NCF2, NCR3LG1, NCSTN, NDST1, NEBL, NECTIN3, NEDD8, NEGR1, NELL1, NELL2, NENF, NETO1, NETO2, NEU1, NFASC, NHERF1, NHLRC3, NICOL1, NID1, NIT2, NLGN2, NLGN3, NME1, NME2, NMI, NONO, NOTCH1, NOTCH3, NPC2, NPPA, NPPC, NPTN, NPTX1, NPTX2, NPTXR, NRCAM, NRG3, NRGN, NRN1, NRXN1, NRXN2, NRXN3, NSFL1C, NTM, NTNG1, NTS, NUCB1, NUCB2, NUDT5, NUMA1, NXPH1, NXPH4, OGFR, OGN, OLFM1, OLFM2, OMD, OMG, ORM2, OTUB1, OXT, PA2G4, PABPC1, PABPN1, PADI2, PAICS, PAK2, PAK6, PALM, PAM, PAMR1, PAPPA2, PCBP1, PCBP2, PCDH1, PCDH10, PCDH17, PCDHAC2, PCDHGA12, PCDHGA8, PCDHGC5, PCSK1, PCSK2, PCSK9, PCYOX1, PDCD2, PDCD6, PDCD6IP, PDGFB, PDGFRA, PDGFRB, PDIA4, PDIA6, PDXK, PDXP, PDYN, PEAR1, PEBP1, PEBP4, PECAM1, PENK, PFAS, PFKL, PFKM, PFN1, PFN2, PGAM1, PGAM2, PGD, PGK1, PGLS, PGLYRP1, PGLYRP2, PGM1, PGM2, PGP, PGRMC1, PHPT1, PI3, PIANP, PIGR, PIK3IP1, PILRA, PIP4K2A, PLA2G15, PLAUR, PLBD1, PLBD2, PLCE1, PLD3, PLEKHA7, PLG, PLIN3, PLOD1, PLOD3, PLPBP, PLXDC1, PLXDC2, PLXNA1, PLXNB1, PLXND1, PMCH, PMFBP1, PNP, PNPLA8, PODXL, PODXL2, POMGNT1, PON1, PON3, POTEJ, PPA1, PPIA, PPIAL4C, PPIB, PPIC, PPP1CA, PPP1R7, PPP2CA, PPP2R1A, PPP3CB, PRAP1, PRDX1, PRDX6, PRH1, PRKAR1A, PRKAR2A, PRKDC, PRL, PRNP, PRPS1, PRRT2, PRRT3, PRTN3, PSAP, PSAT1, PSMA1, PSMA2, PSMA3, PSMA4, PSMA5, PSMA6, PSMA7, PSMB1, PSMB10, PSMB2, PSMB3, PSMB4, PSMB8, PSMB9, PSMC1, PSMC2, PSMC3, PSMD13, PSMD5, PSME1, PSME2, PTBP1, PTGDS, PTGES3, PTK2B, PTN, PTPA, PTPN6, PTPRD, PTPRF, PTPRK, PTPRM, PTPRN, PTPRS, PTPRZ1, PTX3, PVALB, PWWP2B, PYCARD, PYGL, PYGM, QDPR, RAB10, RAB14, RAB1B, RAB2A, RAB5A, RAC1, RAC2, RACK1, RAD23A, RAN, RAP1A, RAP1B, RARRES2, RBAK, RBBP4, RBMX, RCSD1, RDX, REC8, RELN, RELT, RETN, RGMA, RGMB, RHOG, RNASE2, RNASE3, RNF13, RNH1, RNPEP, ROBO1, RP2, RPIA, RPL10A, RPL12, RPL18, RPL29, RPL4, RPL7, RPL7A, RPLP0, RPLP2, RPS12, RPS15A, RPS16, RPS20, RPS21, RPS28, RPS3, RPS8, RPS9, RPSA, RTN4R, RTN4RL1, RTN4RL2, RUNDC3A, S100A11, S100A12, S100A4, S100A6, S100A8, S100A9, S100P, SAA4, SAMHD1, SARS1, SCG2, SCG3, SCG5, SCMH1, SCN3B, SCRG1, SCRN1, SCUBE2, SDC1, SDCBP, SDF4, SECTM1, SELENOM, SELL, SEMA3B, SEMA3F, SEMA3G, SEMA4A, SEMA4C, SEMA5A, SEMA6A, SEMA6D, SEMA7A, SEPTIN11, SEPTIN2, SEPTIN7, SERPINA4, SERPINB1, SERPINB10, SERPINB6, SERPINB9, SERPINE2, SERPINF1, SERPINI1, SET, SEZ6, SEZ6L, SEZ6L2, SF3A1, SFPQ, SGCE, SH3BGRL, SH3BGRL3, SHBG, SHISA6, SHISA7, SIAE, SIGLEC1, SIGLEC9, SIL1, SIRPA, SIRPB1, SLC39A12, SLC3A2, SLC4A1, SLC5A5, SLC6A1, SLITRK1, SLITRK4, SMPDL3A, SMPDL3B, SNCA, SNCG, SNRPD2, SOD1, SOD2, SOD3, SORCS1, SORCS2, SORCS3, SORL1, SORT1, SPARC, SPARCL1, SPINK6, SPINT1, SPINT2, SPOCK1, SPOCK2, SPOCK3, SPON1, SPON2, SPTBN1, SRI, SSC5D, SSH2, ST13, ST3GAL6, ST6GAL2, ST8SIA3, STAT1, STC1, STOM, STX12, STX7, SUB1, SUGT1, SULT1A1, SUMF2, SUSD5, SYNCRIP, SYNPO2, SYT1, TAC1, TAF15, TAFA1, TAFA2, TAFA5, TAGLN2, TAGLN3, TALDO1, TBC1D32, TBCA, TCP1, TCP11L2, TECTA, TENM1, TES, TGFBR2, TGM2, TGOLN2, THBS2, THY1, TIMP1, TIMP2, TIMP4, TKFC, TKT, TLN1, TMED7, TMEFF1, TMEM126A, TMEM132A, TMEM132B, TMEM132E, TMPO, TMSB10, TMSB4X, TNC, TNFRSF19, TNFRSF1B, TNFRSF21, TNFSF13B, TOLLIP, TPD52L2, TPM2, TPM3, TPM4, TPP1, TPP2, TPT1, TRAP1, TRMT1, TSHZ2, TSN, TTR, TUBA1B, TUBA4A, TUBB, TUBB2A, TUBB4B, TWF2, TXNDC15, TXNL1, TXNRD1, TYMP, TYRO3, UBA1, UBE2D2, UBE2K, UBE2L3, UBE2N, UBE2V1, UBE2V2, UBR7, UCHL1, UGGT1, UGP2, ULBP2, UMOD, UNC5C, UNC5D, UQCC4, URB1, USP49, USP5, UVSSA, VAMP2, VAPA, VASP, VAT1, VCL, VCP, VGF, VIM, VLDLR, VMO1, VPS26A, VPS35, VSIG4, VSTM2A, VSTM2B, VWA1, VWC2, WARS1, WAS, WDR1, WDR11, WDR97, WFDC1, WFDC2, WFIKKN2, WIPF1, WSCD1, XPNPEP1, XRCC5, XRCC6, XXYLT1, YBX1, YIPF3, YWHAB, YWHAE, YWHAG, YWHAZ, ZNF382, ZNF573, ZNF718, ZNF830, ZP2, ZYX

Column: 12014_2025_9548_MOESM1_ESM.xlsx-Supply_Table_6-Unnamed_1
Genes (1186): A1BG, A2M, ABCA2, ABHD14A, ABHD14B, ABRACL, ACACA, ACLY, ACO2, ACP1, ACTA1, ACTB, ACTBL2, ACTG1, ACTN3, ACTR2, ACTR3, ACVR1B, ADA2, ADAM11, ADAM15, ADAM22, ADAM23, ADAM28, ADAMTS1, ADAMTS2, ADAMTS3, ADAMTS4, ADAMTS8, ADAMTSL4, ADCYAP1R1, ADGRB2, ADGRE5, ADIPOQ, ADISSP, ADM, ADSS2, AFM, AGA, AHNAK, AHSG, AJAP1, AK2, AKAP9, AKR1A1, AKR1B1, ALAD, ALB, ALCAM, ALDH16A1, ALDH9A1, ALDOA, ALDOC, AMBP, AMPD3, AMPH, ANG, ANGPTL2, ANKRD62, ANP32A, ANP32B, ANPEP, ANXA1, ANXA3, AOC3, AP2A1, AP2B1, APCS, APEH, APEX1, APLP1, APLP2, APOA1, APOA2, APOA4, APOB, APOBR, APOC1, APOC2, APOC3, APOE, APOF, APOH, APOL1, APOM, APOO, APP, APRT, ARF4, ARF5, ARG1, ARHGDIA, ARHGDIB, ARMH4, ARPC1B, ARPC2, ARPC3, ARPC4, ARPC5, ART3, ASAH1, ASGR2, ASPH, ATF6, ATG3, ATIC, ATOX1, ATP1B1, ATP1B2, ATP5F1A, ATP5F1B, ATP6AP1, ATP6AP2, ATP6V1A, ATP6V1B2, ATP6V1C2, AVP, AZGP1, AZU1, B4GALNT1, B4GAT1, BAMBI, BASP1, BAX, BCAN, BDNF, BID, BPGM, BPI, BPNT2, BRINP1, BSG, BST1, C11orf87, C16orf89, C18orf63, C1QA, C1QB, C1QBP, C1QC, C1QL1, C1QL3, C1QTNF1, C1QTNF3, C1QTNF4, C1R, C1RL, C1orf56, C2, C4BPA, C4BPB, C5, C5orf15, C6, C7, C8G, C9, CA10, CA4, CACHD1, CACNA2D1, CACNA2D2, CADM1, CADM2, CADM3, CADM4, CALB1, CALB2, CALML5, CALU, CAMK2D, CAMP, CANT1, CAP1, CAPN1, CAPN2, CAPNS1, CAPZA1, CAPZA2, CAPZB, CASP14, CAST, CAT, CBLN2, CBLN3, CBLN4, CBX3, CCDC157, CCIN, CCK, CCT4, CCT5, CCT6A, CCT8, CD109, CD14, CD163, CD177, CD200, CD209, CD27, CD276, CD300A, CD46, CD48, CD55, CD58, CD59, CD5L, CD81, CD84, CD9, CD93, CD99, CD99L2, CDA, CDC42, CDC42BPB, CDH12, CDH13, CDH15, CDH2, CDH20, CDH3, CDH5, CDH9, CDV3, CEACAM1, CEL, CELSR2, CEMIP, CEP192, CETP, CFB, CFD, CFH, CFHR3, CFI, CFL1, CFP, CGREF1, CHGA, CHGB, CHI3L1, CHIT1, CHL1, CHRD, CHRDL1, CHST8, CHST9, CILP2, CKB, CKM, CLCNKB, CLIC1, CLMP, CLN5, CLSTN1, CLSTN2, CLTA, CLTB, CMPK1, CNDP1, CNDP2, CNN2, CNTFR, CNTN1, CNTN2, CNTN3, CNTN4, CNTN6, CNTNAP2, CNTNAP4, COCH, COL11A1, COL11A2, COL15A1, COL21A1, COL23A1, COL26A1, COL4A3, COL5A2, COL6A1, COLEC11, COLEC12, COMP, CORO1A, CORO1B, CORO1C, CORO7, COTL1, COX6B1, CPB2, CPD, CPE, CPLX2, CPM, CPN1, CPN2, CPPED1, CPQ, CPVL, CR1, CRELD1, CRELD2, CRHBP, CRIP1, CRTAC1, CRYM, CS, CSF1, CSPG4, CSTA, CSTB, CTSA, CTSB, CTSC, CTSD, CTSF, CTSG, CTSL, CTSO, CUTA, CWF19L1, CYBB, CYCS, CYRIB, DARS1, DBNL, DCC, DCD, DCN, DDAH2, DDR1, DDT, DDX17, DDX39B, DDX55, DEFA1, DEFA3, DEK, DHX9, DIS3L, DKK3, DLK2, DNAH11, DNAJC3, DNASE2, DNPEP, DNPH1, DPEP2, DPP10, DPP6, DPP7, DPT, DPYD, DPYSL2, DSG2, DSP, DTD1, EBI3, ECRG4, EDN3, EEF1A1, EEF1B2, EEF1D, EEF1G, EFEMP1, EFNA3, EGFR, EHBP1, EHD1, EIF2S1, EIF4A1, ELANE, ELOB, EMILIN2, ENDOD1, ENO1, ENO3, ENOPH1, ENPP2, ENPP6, EPB42, EPDR1, EPHA4, EPHA5, EPHA6, EPHB1, EPHB2, ERBB4, ERP29, ERP44, ETFB, EXT1, EXTL2, F10, F11, F12, F2, F5, FAIM2, FAM174A, FAM20C, FAM3C, FASN, FAT1, FAT2, FBH1, FBLN5, FBLN7, FCGBP, FCGR2A, FCGR3A, FCN2, FCN3, FERMT3, FES, FETUB, FGA, FGB, FGFR1, FGFR2, FGFR3, FGG, FIP1L1, FITM1, FKBP1A, FKBP2, FLNA, FLNB, FMNL1, FRMPD1, FRZB, FSTL1, FSTL4, FSTL5, FUCA1, FUCA2, FUT2, FZD7, G6PD, GAA, GABARAPL2, GALC, GALM, GALNS, GALNT1, GALNT10, GALNT13, GALNT18, GALNT5, GALNT7, GAPDH, GAS2L2, GAS6, GASK1A, GBE1, GBP1, GC, GCA, GCNT1, GDF11, GFRA2, GGH, GGT7, GIMAP4, GINM1, GLDN, GLIPR2, GLO1, GLRX, GLRX3, GLUD1, GNAI2, GNPDA1, GOLGA6C, GOLIM4, GOLM1, GOLM2, GOT1, GP1BA, GPC1, GPC4, GPI, GPLD1, GPM6A, GPNMB, GPR158, GPR37, GPR37L1, GPX1, GRIA4, GRINA, GSS, GSTO1, GSTP1, GYG1, H1-10, H1-2, H1-3, H1-4, H1-5, H2BC12L, H3-7, H3C1, H3C15, H4C1, HABP2, HAPLN2, HBG2, HCLS1, HDGF, HDHD2, HEBP1, HEXA, HGFAC, HINT1, HK3, HLA-DRB1, HLA-DRB5, HMGB2, HNRNPA0, HNRNPA1, HNRNPA2B1, HNRNPA3, HNRNPC, HNRNPD, HNRNPF, HNRNPH1, HNRNPH2, HNRNPK, HNRNPL, HNRNPM, HNRNPR, HNRNPU, HNRNPUL2, HP, HPR, HRG, HS6ST1, HS6ST3, HSP90AA1, HSP90AB1, HSP90B1, HSPA9, HSPB1, HSPD1, HSPH1, HYAL1, ICAM1, ICAM2, ICAM3, ICAM5, IDH1, IDH2, IDS, IFNAR2, IGFALS, IGFBP7, IGFLR1, IGLL1, IGLON5, IGSF8, IL16, IL18BP, IL1R2, IL6ST, ILF2, INAFM2, IQGAP1, ISG15, ITGAM, ITGB2, ITGBL1, ITIH1, ITIH2, ITIH3, ITIH4, ITIH5, JAM2, JAM3, JCHAIN, KAT6B, KHSRP, KIAA1549L, KIF24, KIT, KITLG, KLK6, KLKB1, KNG1, KRT17, KRT19, KRT6B, KRT83, KRT84, L1CAM, LAMA2, LAMB1, LAMC1, LAMP1, LAMP5, LAMTOR2, LAP3, LASP1, LAYN, LBP, LCAT, LCK, LCN1, LCN2, LCP1, LDLR, LFNG, LGALS1, LGALS3, LGALS3BP, LGI1, LGMN, LILRB1, LINGO3, LMNA, LMNB1, LMNB2, LOC102724971, LOX, LPIN3, LRP1, LRP8, LRRC4B, LRRC59, LRRC8A, LRRFIP1, LRTM2, LSAMP, LSP1, LTA4H, LTBP4, LTF, LUZP2, LY6H, LYN, LYNX1, LYPD6B, LYZ, MACROH2A1, MAG, MAN1A2, MAN1C1, MAN2A1, MAN2B1, MAN2B2, MANBA, MANEAL, MANSC1, MAP1B, MAP2K1, MAPK14, MAPRE1, MARCKSL1, MARCO, MAT2A, MAT2B, MATN2, MBL2, MCAM, MCFD2, MDGA2, MDH2, MDK, MEGF10, MEGF8, MEGF9, MELTF, MEPE, MET, METAP2, MFAP4, MFRP, MGAT1, MGAT3, MGAT5, MIF, MINPP1, MMP16, MMP17, MMP8, MPO, MRC1, MSN, MST1, MSTN, MT1HL1, MTHFD1, MTPN, MVP, MXRA5, MXRA7, MYH8, MYH9, MYL6, MYO10, MYRF, NAGA, NAGK, NANS, NAPA, NAPRT, NBL1, NCAM1, NCAM2, NCAN, NCSTN, NDRG4, NECTIN1, NECTIN2, NEDD8, NEGR1, NELL1, NELL2, NENF, NETO1, NETO2, NHERF1, NHLRC3, NICOL1, NID1, NLGN1, NLGN2, NLGN3, NME2, NOTCH3, NPC2, NPPA, NPPC, NPTN, NPTX1, NPTX2, NPTXR, NPY, NRCAM, NRG3, NRGN, NRN1, NRXN1, NRXN2, NRXN3, NSFL1C, NTM, NTNG1, NTS, NUCB1, NUDT3, NUDT5, NUMA1, NXPH1, NXPH4, ODAD3, OGFR, OGN, OLFM2, OLFM4, OMD, OMG, OSTF1, OTUB1, OXT, PA2G4, PABPC1, PABPN1, PAICS, PAK2, PAK6, PAM, PAMR1, PAPPA2, PARK7, PCBP1, PCBP2, PCDH1, PCDH17, PCDH9, PCDHAC2, PCDHGA12, PCDHGA8, PCDHGC3, PCDHGC5, PCMT1, PCSK1, PCSK9, PCYOX1, PDCD2, PDCD6, PDCD6IP, PDGFB, PDGFRA, PDGFRB, PDXK, PDXP, PDYN, PEAR1, PEBP1, PEX26, PFAS, PFKL, PFKM, PFN1, PFN2, PGAM1, PGAM2, PGD, PGK1, PGLS, PGLYRP1, PGLYRP2, PGP, PGRMC1, PHPT1, PI3, PIANP, PIK3IP1, PILRA, PLAUR, PLBD1, PLBD2, PLCE1, PLD3, PLEKHA7, PLG, PLIN3, PLOD1, PLPBP, PLXDC2, PLXNA1, PLXNB1, PLXND1, PMCH, PMFBP1, PNOC, PNP, PNPLA8, PODXL, PODXL2, PON1, PON3, POTEJ, PPA1, PPIA, PPIAL4C, PPIB, PPIC, PPP1CA, PPP1R7, PPP2CA, PRCP, PRDX5, PRH1, PRKCSH, PRKDC, PRL, PRNP, PRORP, PRRT1, PRRT2, PRRT3, PRTN3, PSAP, PSAT1, PSMA1, PSMA2, PSMA3, PSMA4, PSMA5, PSMA6, PSMA7, PSMB1, PSMB10, PSMB2, PSMB3, PSMB4, PSMB8, PSMB9, PSMC1, PSMC2, PSMD13, PSME1, PSME2, PTGDS, PTN, PTPA, PTPN6, PTPRD, PTPRF, PTPRK, PTPRM, PTPRZ1, PTX3, PVALB, PWWP2B, PYCARD, PYGL, PYGM, PZP, QDPR, QPCT, RAB10, RAB1B, RAC1, RAC2, RACK1, RAN, RAP1A, RAP1B, RARRES2, RBAK, RBBP4, RBMX, RBP1, RBP4, RCSD1, RDX, REC8, RECK, RELN, RELT, RETN, RGMA, RHOG, RNASE3, RNF13, RNH1, RNPEP, ROBO1, RP2, RPIA, RPL10A, RPL11, RPL12, RPL18, RPL4, RPL7A, RPLP0, RPLP2, RPS12, RPS15A, RPS16, RPS21, RPS28, RPS3, RPS8, RPS9, RPSA, RTN4R, RTN4RL1, RTN4RL2, RUNDC3A, S100A11, S100A12, S100A4, S100A6, S100A8, S100A9, S100P, SAA4, SAMHD1, SARS1, SCARF1, SCG2, SCG3, SCG5, SCMH1, SCN3B, SCRG1, SCUBE2, SDC1, SDF4, SECTM1, SELENOM, SELL, SEMA3B, SEMA3F, SEMA3G, SEMA4A, SEMA4C, SEMA4D, SEMA5A, SEMA6A, SEMA6B, SEMA7A, SEPTIN11, SEPTIN2, SEPTIN7, SERPINA10, SERPINA4, SERPINB1, SERPINB10, SERPINB6, SERPINB9, SERPINE2, SERPINF1, SERPINI1, SET, SEZ6L, SEZ6L2, SF3A1, SFPQ, SGCE, SH3BGRL3, SHBG, SHISA6, SHISA7, SIAE, SIGLEC1, SIGLEC9, SIL1, SIRPA, SIRPB1, SLC39A10, SLC39A12, SLC3A2, SLC4A1, SLC5A5, SLC6A1, SLC6A2, SLITRK1, SLITRK4, SMPDL3A, SMPDL3B, SNCA, SNCB, SNCG, SNRPD2, SNX19, SOD1, SOD2, SOD3, SORCS1, SORCS2, SORCS3, SORL1, SORT1, SPARC, SPARCL1, SPINK6, SPINT1, SPINT2, SPOCK1, SPOCK2, SPOCK3, SPON1, SPON2, SPRING1, SPTBN1, SRGN, SRI, SSH2, ST13, ST3GAL6, ST6GAL2, ST8SIA3, ST8SIA5, STAT1, STX7, SUB1, SUGT1, SULT1A1, SUMF2, SUSD5, SYNCRIP, SYNPO2, SYT1, TAC1, TAF15, TAFA2, TAGLN2, TAGLN3, TALDO1, TBC1D32, TBCA, TCP1, TCP11L2, TENM1, TES, TGM2, TGOLN2, THBS1, THBS2, THY1, TIMP1, TIMP2, TKFC, TKT, TLN1, TMEFF1, TMEM126A, TMEM132A, TMEM132B, TMEM132C, TMEM132E, TMEM198, TMPO, TMSB10, TMSB4X, TNFRSF19, TNFRSF1A, TNFRSF1B, TNFRSF21, TNFSF13B, TOLLIP, TPD52L2, TPM2, TPM3, TPM4, TPP1, TRAP1, TRMT1, TSHZ2, TSN, TTN, TUBA1B, TUBB, TUBB2A, TUBB4B, TWF2, TXNDC15, TYMP, TYRO3, UBA1, UBE2K, UBE2V1, UBE2V2, UBR7, UCHL1, UGP2, ULBP2, UMOD, UNC5C, UQCC4, URB1, USP49, UVSSA, VAMP2, VAPA, VASP, VAT1, VCL, VCP, VGF, VIM, VLDLR, VMO1, VNN1, VPS26A, VPS35, VSTM2A, VSTM2B, VTN, VWA1, VWC2, WARS1, WAS, WDR1, WDR11, WDR41, WDR97, WFDC1, WFDC2, WFIKKN2, WIPF1, WSCD1, XRCC5, XRCC6, XXYLT1, YBX1, YWHAB, YWHAE, YWHAG, YWHAH, YWHAZ, ZNF382, ZNF573, ZNF718, ZNF830, ZP2, ZYX
